Gene lists read by software from the paper's tables and supplementary files (Rummagene). Names were converted to human gene symbols, whatever the organism studied; row order is not kept.

Genes (14): KRT1, KRT10, KRT14, KRT15, KRT16, KRT17, KRT18, KRT19, KRT20, KRT3, KRT4, KRT5, KRT7, KRT9
Column: pone.0208582.s003.xlsx-Kontrollen-Prob
Caption: Raw data set.(XLSX)  Click here for additional data file

Paper: PMC6281272
